Paper: PMC13661613
Source: Rummagene, which extracts columns of genes from supplementary tables. Genes are given as human symbols even where the study used another organism, and not in the table's order.

Column: 42003_2026_10727_MOESM7_ESM.xlsx-Tab_K-metabolite
Genes (10): RPL32, RPL28, RPL24, RPL10, RPL23, RPL21, RPL22, UBA52, RPL18, RPL38
